Paper: PMC4159686
Gene lists read by software from the paper's tables and supplementary files (Rummagene). Names were converted to human gene symbols, whatever the organism studied; row order is not kept.

Column: ijbsv10p0957s1.xls-Sheet1-Gene
Caption: BRCA2 and PIK3CA. The mutations and the gene functions were summarized as a table (**Supplementary Table 1**)  Click here for additional data file
Genes (5): KRAS, DAXX, VHL, PTEN, TP53
